Paper: PMC9272374
Source: Rummagene, which extracts columns of genes from supplementary tables. Genes are given as human symbols even where the study used another organism, and not in the table's order.

Column: mmc3.xlsx-High-mito_genes_HMG-Gene_name
Caption: (Salter-Townshend and Myers, 2019). Three functional subsets of genes were used in this analysis (**Table S6**)  Table S6: Functional gene subsets used to detect evidence for mitonuclear disequilibria in African admixed cattle populations, related to STAR Methods
Genes (136): MRPL51, MRPS21, MRPL52, WARS2, NDUFC2, MRPL45, NDUFS5, MRPS23, POLDIP2, YARS2, NDUFS7, COX7A1, NDUFA8, NDUFA12, MRPL35, NDUFB5, PARS2, NDUFS4, MRPS7, NDUFB4, MRPL43, MRPL15, KGD4, MRPL22, NDUFA5, MRPL46, NARS2, UQCRQ, MRPS6, IARS2, NDUFS3, MRPL44, NDUFA9, UQCRC1, NDUFB10, MRPS35, NDUFA7, MRPS18C, MRPL11, MRPL54, UQCRFS1, NDUFS8, MRPL2, MRPL13, DARS2, LARS2, UQCRH, MRPS22, NDUFS1, NDUFA2, NDUFB9, MRPS14, MRPL28, NDUFV3, MRPL41, NDUFA13, MRPL36, EARS2, UQCRC2, POLRMT, MRPL16, MRPL12, NDUFB6, MRPS24, MARS2, NDUFC1, MRPS30, MRPL20, MRPS27, MRPS5, NDUFB2, MRPS17, COX6A1, MRPL3, MRPL34, MRPL38, MRPL47, MRPL33, NDUFS2, NDUFB3, NDUFA3, MRPL37, MRPL9, NDUFAF1, COX6B2, MRPS2, NDUFA6, MRPL17, CYC1, MRPS25, POLG, MRPS10, MRPS12, FARS2, MRPL18, MRPL50, MRPS18B, MRPL55, NDUFB7, NDUFA10, NDUFA11, MRPS15, MRPL23, MRPL49, COX6B1, MRPL40, MRPL19, COX7A2, NDUFV1, COX4I1, MRPS16, MRPS33, MRPS26, MRPL24, MRPS31, MRPS11, MRPS28, MRPL48, SARS2, MRPS18A, COX6A2, MRPL32, MRPL10, MRPL53, MRPS34, MRPL30, MRPL27, COX4I2, NDUFV2, NDUFAB1, POLG2, MRPL21, MRPS9, COX5B, MRPL39, NDUFS6

Column: mmc3.xlsx-Low-mito_genes_LMG-Gene_name
Genes (661): CDC25C, SUOX, METTL17, NUBPL, BAX, NBR1, SDHC, ENDOG, CPT1A, ACP6, PDK2, CYB5R2, HIGD1A, CYP27A1, AKAP1, SLC25A22, UQCR11, LETMD1, TFB1M, MTCH1, MUTYH, MUL1, MPC1, PPA2, NTHL1, CYP24A1, ACSF2, IDH2, UCP3, ECH1, NDUFAF4, LYRM7, COQ9, NSUN3, ETFA, OSGEPL1, YBEY, CHCHD4, SNAP29, TFB2M, COX8A, HSD17B8, PARK7, TOMM6, TEFM, OGDH, CHCHD5, NDUFAF2, FPGS, HSDL1, PXMP2, BCKDHA, NAGS, FECH, MIMS1, PTPMT1, HADH, PSTK, SDHD, TOP3A, QTRT1, MSRB3, CHCHD6, SLC25A23, SLC25A13, THEM4, PDHX, FKBP8, PDE12, PET100, IMMT, TRMU, PDF, SECISBP2, OMA1, COQ10B, TCIRG1, CPT2, TRUB2, SLC25A25, SSBP1, CCDC127, NNT, PDPR, GFM1, BCKDHB, REXO2, MRRF, CHCHD2, HADHB, ABAT, DHODH, AIFM3, ABCF2, MIX23, SLC25A39, METAP1D, COQ4, NDUFAF5, GLUD1, CHDH, ECI2, TOMM34, SDHAF1, GADD45GIP1, AASS, PUS1, PUSL1, PPTC7, CHCHD10, ECSIT, CKMT1A, HIBCH, C1QBP, CYP27B1, NUCB2, MGARP, PRELID1, COX17, RPL34, HTRA2, HINT2, GOLPH3, SLC25A31, MPV17, PET117, MTG1, VARS2, IMMP2L, ALDH5A1, GFER, ISCA2, CPT1C, DECR1, MTX2, COX11, SLC25A3, PNPLA8, ALDH4A1, LYRM2, SLC25A35, SCO2, GSTZ1, SLC25A24, ACLY, MDH2, SLC25A16, EMC2, ALDH9A1, RPUSD3, COX20, MTRF1L, NT5M, METTL15, DNLZ, SAMM50, CASP8, PDHB, HOGA1, FLAD1, ATP10D, CYB5B, TARS2, COA1, SLC25A12, DNAJC30, ABCD3, DLAT, TRNT1, MTFP1, CISD2, PANK2, FBXL4, MECR, GRPEL1, SLC25A26, NCOA4, CMC1, ECI1, BCS1L, ETHE1, BCL2L2, SLC25A40, ETFDH, HSPA9, SUGCT, RBFA, PAICS, AK4, SOD2, SLC25A32, LIPT1, TFAM, PTCD2, SND1, OXA1L, NIT1, PMAIP1, CHCHD1, DUSP26, HEMK1, BNIP3, NADK2, DHX30, ALDH7A1, SDHAF2, YME1L1, BAD, MSRB2, GLYAT, GRHPR, SUPV3L1, RHOT2, GUK1, ABHD10, NUDT19, OXSM, DUS2, BDH1, CCDC51, GUF1, TIMM10, DCAKD, NFS1, COMTD1, ABCB6, UQCR10, ACAD10, METTL8, DCXR, MTHFD1L, CBR4, PRDX5, MTHFD2L, LETM1, ATPAF1, SLC25A1, DLST, ARG2, TRMT10C, PITRM1, GPD2, ACAD8, ERAL1, SCCPDH, PPIF, GNG5, PPM1K, TRIT1, CPOX, OGDHL, ARL2, ALKBH1, TRMT11, SFXN1, TST, PPOX, CISD3, MLYCD, PHB1, PC, ISCA1, MCCC2, MFF, MICU1, NME4, MACROD1, MPV17L2, GPT2, TIMM50, ALKBH7, ABCB10, RNASEH1, BOLA1, CLPP, MTIF3, SLC25A29, SERAC1, TOMM40, SLC22A4, RMDN3, ME2, PRDX3, CPS1, SFXN4, GCAT, ISCU, TIMM10B, ACAD9, NDUFAF6, MTRF1, P4HB, PRSS35, LYRM1, MIPEP, SLC25A4, AMACR, DNAJC4, TIMM13, COX7A2L, TACO1, ALAS1, GLRX5, ECHS1, PARL, IMMP1L, SURF1, GRSF1, TAMM41, GLOD4, DBT, ABCB8, STAR, DUT, MRM1, BCL2, MFN1, GPX4, MGME1, MMAB, AKR7A2, SUCLA2, NT5DC3, ALDH2, DNA2, PRDX2, ALDH6A1, DMGDH, TIMM17A, NIPSNAP3A, DNAJA3, DLD, STX17, TIMM23, AFG3L2, VDAC1, MCCC1, DGUOK, MTFMT, CMC2, NGRN, HDHD3, COX18, NUDT13, TDRKH, CRAT, TRMT61B, MTG2, IVD, PICK1, AK2, PRODH, SLC25A36, COA5, COX16, NUDT6, SDHA, MFN2, MALSU1, NT5DC2, HSDL2, ACADVL, THNSL1, RARS2, MAVS, RTN4IP1, MPST, CISD1, ALDH1L1, LIAS, PDK4, HMGCS2, GTPBP10, ATPAF2, AGXT2, PDSS2, NDUFAF7, ACAA2, MTHFD1, TSFM, ALDH18A1, RPIA, MOCS1, THG1L, BCAT2, ISOC2, VDAC2, FH, AKAP10, TIMCC, SLC25A28, TXN2, LACTB, STOML2, RAB11FIP5, HARS2, SOD1, FKBP10, KRT5, FDXR, GTPBP6, ABHD11, DDX28, PMPCA, IDH3A, UCP1, ACADSB, ME3, TIMM8B, UQCC1, SLC25A11, CYP11A1, ABCA9, PTRH2, ACSM3, EFHD1, DHTKD1, AURKAIP1, IDE, BCL2L1, MCU, CMPK2, COX14, ACSM5, NDUFB1, ACYP2, MCAT, ACAT1, NIF3L1, MTX1, EXOG, GCSH, FAM185A, STARD7, SLC25A33, PYCR1, GRPEL2, TMEM11, NME3, ADCK2, BCKDK, HIBADH, HK1, SPTLC2, ACSS1, COA7, RPUSD4, MIEF1, RHOT1, GFM2, HADHA, COA6, COQ5, LRPPRC, HMGCL, CCT7, OXCT1, CRY1, SPRYD4, SIRT3, TIMM21, MTHFD2, SLC30A6, MICU2, CPT1B, DIABLO, PIF1, NFU1, COX15, TMEM14C, FAM162A, SLC25A19, AGXT, IFI27, DMPK, SCO1, SLC25A15, GTPBP3, TXNDC12, PCCB, GPAM, GHITM, NT5C, MTIF2, NDUFAF3, MTPAP, HAGH, ACSM1, COQ7, FOXRED1, TSPO, OCIAD1, MGST3, NLN, RCN2, FASTKD3, MTFR1, NEU4, DNAJC15, TMEM126A, HIGD2A, OXR1, GOT2, SETD9, GPX1, PYCR2, DNAJC11, AARS2, NUDT9, ATAD3A, TMEM65, COA3, MTO1, IBA57, FASTKD1, SLC25A20, AGMAT, CLPX, FAHD2A, ACO2, FASTKD5, ALDH1L2, SPG7, SARDH, ATIC, SLC25A37, SUCLG2, CEP89, PDK1, UCP2, CRLS1, PINK1, TCAIM, FASTKD4, DAP3, AIFM2, RSAD1, COMT, XPNPEP3, SLC25A30, MRPL57, OAT, OPA3, PDSS1, LAP3, TUFM, GSTK1, ARMC10, TIMM44, AGK, DNM1L, OGG1, LAMC1, PTGES2, NIPSNAP1, MMADHC, PDP1, ACADL, BCL2L13, TIMMDC1, RMND1, TOMM22, PMPCB, RAB32, GATC, HEBP1, COASY, BAK1, TMEM70, MPC2, RMDN1, SLC25A51, CA5A, ACADM, CARS2, CRYZ, ACOT2, SFXN5, COQ3, SHMT2, RPL35A, TOP1MT, FASTKD2, ANGEL2, SLC25A27, FXN, OPA1, MRS2, PTCD3, ACADS, AGPAT5, CLIC4, CHCHD3, ACSF3, SLC25A42, NLRX1, RPS14, PDP2, SMDT1, PREPL, MMACHC, D2HGDH, BID, HSCB, PAM16, CKMT2, GDAP1, TTC19, TIMM22, QDPR, FIS1, FASTK, PCCA, ROMO1, TXNRD2, PTRH1, COQ2, COX10, TOMM7, LDHD, SYNJ2BP, GATM, FAHD1, MTCH2, SLC30A9, VWA8, FTMT, NME6, SPATA20, COQ6, VDAC3, PNPT1, CLPB, GCDH, OXNAD1, SIRT5, HK2, CCDC90B, PHB2, SLC25A21, LONP1, IDH3B, TXNRD1, TRAP1, FDX1, CLYBL, BNIP3L, NSUN4, GSR, QRSL1, L2HGDH, MCUR1, ELAC2, PCK2, SLC25A47, ALDH1B1, PNPO, CYB5R3, PGAM5, AGR2, SIRT4
